Source: Rummagene, which extracts columns of genes from supplementary tables. Genes are given as human symbols even where the study used another organism, and not in the table's order.

Genes (8): ARG1, CD276, HAVCR2, IDO1, LAG3, STING1, TNFRSF18, VSIR
Column: sj-docx-3-tam-10.1177_17588359241289671.docx-0-IO_Drug_Target

Genes (7): CD27, CD40, CD44, CD80, ICOS, IL7R, PDCD1LG2
Column: sj-docx-3-tam-10.1177_17588359241289671.docx-0-Immune_Activation_Status

Genes (5): CD14, CD163, CD34, CEACAM8, FOXP3
Column: sj-docx-3-tam-10.1177_17588359241289671.docx-0-Immune_Cell_Typing

Paper: PMC11489950
